Source: Rummagene, which extracts columns of genes from supplementary tables. Genes are given as human symbols even where the study used another organism, and not in the table's order.

Genes (9): SLC12A1 SLC12A2 SLC12A3 SLC12A4 SLC12A5 SLC12A6 SLC12A7 SLC12A8 SLC12A9
Column: main.nxml--Human_gene_name
Caption: in various human organs and tissues, as shown in Fig. S1 and summarized in **Table 1**  Solute carrier family 12 (SLC12) family of cation-chloride cotransporters (CCCs) in human disordersNKCC2NKCC1NCCKCC1KCC2KCC3KCC4CCC9CIP1

Genes (8): SLC12A1 SLC12A2 SLC12A3 SLC12A4 SLC12A5 SLC12A6 SLC12A7 SLC12A8
Column: main.nxml--Protein_name

Paper: PMC10785268
